Paper: PMC7828377
Source: Rummagene, which extracts columns of genes from supplementary tables. Genes are given as human symbols even where the study used another organism, and not in the table's order.

Column: cancers-13-00272.nxml--Primer_Name
Genes (9): AADAT, AASS, ALDH7A1, CRYM, EGFR, GAPDH, KRAS, KYAT3, PIPOX
